Paper: PMC9988762
Source: Rummagene, which extracts columns of genes from supplementary tables. Genes are given as human symbols even where the study used another organism, and not in the table's order.

Column: 43032_2022_1002_MOESM1_ESM.xlsx-Integrate_DEGs_PGR_Gain_Site-Gene_Symbol
Caption: Supplementary file1 (XLSX 30 KB)
Genes (265): ABHD17C, ACOX2, ADAMTS7, ADGRG3, AHDC1, AIP, AJAP1, AKAP8L, AKR1C1, ALAD, ALDH1A3, ALDH4A1, ALG2, AMZ1, ANKRD54, APBA2, APBB1, ARAP1, ARF6, ARFGAP3, ARHGAP35, ARHGEF25, ASB2, ATP11A, ATP1B2, B3GNT3, B4GALNT1, BCL11B, BDKRB2, BRI3BP, BTF3L4, C1orf162, CA11, CAMK2A, CAVIN3, CBX7, CCDC127, CCDC85C, CCDC9B, CCM2, CDH1, CHI3L2, CHST15, CHSY1, CIZ1, CLIP2, CLIP3, CMTR2, CNDP2, COLEC12, CORO6, COX7A1, COXFA4L3, CPNE6, CPXM1, CSF2RB, CSRP1, CTF1, CXCL14, CYB5R5, DCAF5, DCTN2, DENND4A, DERL1, DNAJB6, DTX3, EDNRB, EHMT2, ELK4, EMILIN1, EPHX1, ESAM, ESCO1, EXOC6, EXOSC3, EXTL1, FAM219B, FASTKD1, FGG, FLNC, FPR2, FXR2, FXYD3, GAS6, GATA3, GCH1, GDF11, GIGYF1, GIPC3, GNA14, GOLGA2, GOLGA3, GPANK1, GRIP2, H1-0, H3-3B, HDGFL2, HFE, HHIPL1, HIF3A, HIRIP3, HMCN2, HMOX1, HP, HPCAL1, HPD, HSD17B14, IL11RA, IL2RB, ILK, INMT, INO80E, IRAG1, ITGA11, ITGA7, ITPK1, ITPKC, KBTBD11, KCNK3, KCNMB1, KDM4A, KIF5C, KLC4, KLHDC8B, KLHL23, KRT13, KRT17, KRT23, KRT7, LAD1, LAMA3, LAMB2, LAMB3, LCN2, LLGL1, LMOD1, LOXL4, LRP5, LRRC15, LRRC8A, MAN2A2, MAP7D1, MAPK13, MAPKBP1, MARCHF2, MCHR1, MEA1, MEF2D, MICALL1, MIEF2, MLLT6, MOAP1, MOB2, MPRIP, MTCL2, MYH9, MYL6, MYO1D, NBPF1, NCS1, NID2, NKD1, NOL3, NPTX1, OLAH, OSM, PAQR7, PEDS1, PFKP, PHLDA3, PIGW, PINK1, PKN1, PLA2G2D, PLA2G5, PLEKHA6, PMF1, PPP1R26, PRKDC, PRKX, PRMT2, PRPF4, PSMD4, QRSL1, RAB11FIP3, RAB11FIP5, RBM38, REN, RET, RFX5, RIPOR3, RNF214, RORC, SACK1F, SCUBE1, SEC61B, SEMA5B, SEPTIN8, SEPTIN9, SERINC2, SERPINB1, SERPINB9, SFMBT2, SH3GLB2, SHANK2, SIGLEC7, SIGLEC9, SIPA1L2, SLC26A2, SLC31A2, SLC44A3, SLC6A12, SLPI, SMAD6, SMG6, SNPH, SREBF2, SRF, ST14, ST3GAL3, SULT1B1, SV2B, SYNPO, TAGLN, TENT5B, TFCP2L1, TGM2, THAP8, THRA, TINAGL1, TMEM132B, TMEM154, TMEM219, TNFSF12, TNS1, TNS4, TOMM20, TRIM3, TSPAN15, TSPOAP1, TTPAL, TUBG2, TUFT1, TXNDC12, UBC, UBTF, UNC45A, VIPR1, VPS51, VSIR, WBP2, WNT4, ZBTB47, ZC3H13, ZFP36L2, ZNF154, ZNF174, ZNF358, ZNF362, ZNF671, ZNF808, ZNF83, ZRSR2, ZSCAN26, ZSWIM9

Column: 43032_2022_1002_MOESM1_ESM.xlsx-Integrate_DEGs_PGR_Lost_Sites-Gene_Symbol
Caption: Supplementary file1 (XLSX 30 KB)
Genes (93): AASDH, ACADVL, ADAMTS7, ANAPC15, ANGPT1, ANKRD28, ANKRD54, ARHGEF37, ATP2C2, B3GNT3, C1RL, CACNA1H, CAPRIN2, CAVIN1, CELSR1, CEP250, CFTR, CHST11, CIZ1, COQ2, CYB5R5, DCTN1, DOCK8, EMP2, EPHA2, EVA1C, FAM174B, GRIN2A, H1-0, HNRNPA3, HNRNPLL, HPD, HPSE, IKBIP, KDM4A, KLHDC8B, LAMB2, LARGE1, LCN2, LXN, MAP4, MAST2, MFSD1, MTREX, MYL6, NDE1, NDP, NFE2L2, NLRC4, NPTX1, NUMA1, PAICS, PCDHGC5, PLAC8, PLEKHA6, PPP1R14A, PSMD4, R3HCC1, RABGAP1, RAP1B, RARRES1, RBP4, RERG, RFX5, RHEB, RNF149, RNF214, RORC, SFMBT2, SGSM3, SLC37A3, SMARCAD1, SMG6, SRP19, ST3GAL3, SVIL, TAGLN, TGM2, TINAGL1, TMED10, TMEM139, TNS1, TOM1L2, TOMM20, TUBG2, TUFT1, WDR86, ZFP36L2, ZNF154, ZNF207, ZNF358, ZNF671, ZYX
